Paper: PMC10115847
Gene lists read by software from the paper's tables and supplementary files (Rummagene). Names were converted to human gene symbols, whatever the organism studied; row order is not kept.

Column: 41467_2023_37661_MOESM5_ESM.xlsx-Disease_prevalance-Gene
Caption: filtered the variants based on MAF greater than the corresponding disease prevalence (Supplementary Data **2**)  Supplementary Data 2
Genes (59): ACTA2, ACTC1, APC, APOB, ATP7B, BMPR1A, BRCA1, BRCA2, CACNA1S, COL3A1, DSC2, DSG2, DSP, FBN1, GLA, KCNH2, KCNQ1, LDLR, LMNA, MEN1, MLH1, MSH2, MSH6, MUTYH, MYBPC3, MYH11, MYH7, MYL2, MYL3, NF2, OTC, PCSK9, PKP2, PMS2, PRKAG2, PTEN, RB1, RET, RYR1, RYR2, SCN5A, SDHAF2, SDHB, SDHC, SDHD, SMAD3, SMAD4, STK11, TGFBR1, TGFBR2, TMEM43, TNNI3, TNNT2, TP53, TPM1, TSC1, TSC2, VHL, WT1
